Gene lists read by software from the paper's tables and supplementary files (Rummagene). Names were converted to human gene symbols, whatever the organism studied; row order is not kept.

Genes (21): ZNF500 LYZL6 SCAND3 RBPJL YLPM1 GOLGA8B GNG5 DCTN2 R3HDM2 TGFBR1 ADAM30 ENY2 GDPD1 FAAP100 SEC14L2 CD109 CACNA2D4 KLHL29 BHMT2 STX3 TBX6
Column: 41388_2019_868_MOESM2_ESM.xlsx-Supplementary_Table_1-Unnamed_220
Caption: frequency of copy number gains and losses recapitulated findings from previous studies (Supplementary Fig. **1a–d**)  Supplementary Tables (PDF)

Genes (21): PM20D2 CCT2 XRN2 KCNK13 MAPK8IP2 SLURP1 ELOB LIMD2 EIF2AK4 SFN STX5 STK38L NUFIP2 DECR2 PPP1R21 CD160 TNFAIP8 TLE1 CAPZA3 RAB37 MAS1L
Column: 41388_2019_868_MOESM2_ESM.xlsx-Supplementary_Table_1-Unnamed_221
Caption: frequency of copy number gains and losses recapitulated findings from previous studies (Supplementary Fig. **1a–d**)  Supplementary Tables (PDF)

Genes (20): METTL2A HUS1B DLGAP4 FAIM2 GLMN RSL1D1 GPR3 KCNH6 TAOK1 CCDC177 CAMKK2 TERF2 CLEC6A RBFOX2 CMPK2 TLE4 SLC45A4 TAGLN PCDHGA12 SRSF12
Column: 41388_2019_868_MOESM2_ESM.xlsx-Supplementary_Table_1-Unnamed_222
Caption: frequency of copy number gains and losses recapitulated findings from previous studies (Supplementary Fig. **1a–d**)  Supplementary Tables (PDF)

Genes (18): LRRTM2 ARHGAP23 VMP1 SAMD3 GPR25 ZFAT SEZ6L UBOX5 TRIM40 AVIL TLN1 C17orf67 C12orf57 TFAP4 DDN TCN1 MBOAT2 C14orf132
Column: 41388_2019_868_MOESM2_ESM.xlsx-Supplementary_Table_1-Unnamed_223
Caption: frequency of copy number gains and losses recapitulated findings from previous studies (Supplementary Fig. **1a–d**)  Supplementary Tables (PDF)

Genes (21): ZNF250 CKMT1A TGFB1I1 DDX24 FAM169A CELF3 NEMP1 BTBD3 SEZ6L2 TMEM18 RASD2 TECTA TLR4 BORCS5 GPX7 TSPAN10 NRSN1 PHF12 RNF217 CD300E PTGES3
Column: 41388_2019_868_MOESM2_ESM.xlsx-Supplementary_Table_1-Unnamed_224
Caption: frequency of copy number gains and losses recapitulated findings from previous studies (Supplementary Fig. **1a–d**)  Supplementary Tables (PDF)

Genes (21): SNRNP48 CIMIP6 ZNF268 RALY TMOD1 PATZ1 NUPR1 NKAIN2 THRSP PRDM14 BRIP1 FKBP10 SERINC4 ESYT1 ADCK1 TMEM52B TK2 NACA2 PCDHB5 DDX20 GRIK3
Column: 41388_2019_868_MOESM2_ESM.xlsx-Supplementary_Table_1-Unnamed_225
Caption: frequency of copy number gains and losses recapitulated findings from previous studies (Supplementary Fig. **1a–d**)  Supplementary Tables (PDF)

Genes (19): QRICH2 C15orf62 VPS45 THY1 H4C16 FRS2 TNS2 MBOAT1 TPM2 OTOP3 SH3BP1 CD93 TNP2 C17orf75 CIB4 GSTM1 TMEM63C SNX16 KHDC3L
Column: 41388_2019_868_MOESM2_ESM.xlsx-Supplementary_Table_1-Unnamed_226
Caption: frequency of copy number gains and losses recapitulated findings from previous studies (Supplementary Fig. **1a–d**)  Supplementary Tables (PDF)

Genes (19): HDGFL1 WNK4 PELI2 TPSAB1 SKA2 TRAF1 TM7SF2 KLHL3 MAPRE1 TRAFD1 CLCA4 PLEKHH2 CFAP206 GSTM2 TSSK2 KCNH3 NECAB1 USP32 ERP27
Column: 41388_2019_868_MOESM2_ESM.xlsx-Supplementary_Table_1-Unnamed_227
Caption: frequency of copy number gains and losses recapitulated findings from previous studies (Supplementary Fig. **1a–d**)  Supplementary Tables (PDF)

Genes (18): DHX58 MTF2 TRAF2 TSC2 AEBP2 LAT PHGR1 CBX2 TRPC6 OS9 DEPTOR TPX2 CBX5 RHOJ PLXNB2 GSTM3 GPR142 OSR1
Column: 41388_2019_868_MOESM2_ESM.xlsx-Supplementary_Table_1-Unnamed_228
Caption: frequency of copy number gains and losses recapitulated findings from previous studies (Supplementary Fig. **1a–d**)  Supplementary Tables (PDF)

Genes (19): NINL TSC1 SLC2A14 GSTM4 PPP1R18 VCF1 PRSS35 TYR SDF2L1 TNRC6A TTC32 TUFM ANP32D TMED2 NTNG1 PYCR3 LRRC37A3 MMP28 GALNT16
Column: 41388_2019_868_MOESM2_ESM.xlsx-Supplementary_Table_1-Unnamed_229
Caption: frequency of copy number gains and losses recapitulated findings from previous studies (Supplementary Fig. **1a–d**)  Supplementary Tables (PDF)

Genes (16): DHRS11 DEXI GSTM5 LCA5 TTF1 SMUG1 UBE2I WDR47 ZNF513 ERP29 UCP2 PPIL2 PLEKHH1 ZHX3 TRIM39-RPP21 C8orf33
Column: 41388_2019_868_MOESM2_ESM.xlsx-Supplementary_Table_1-Unnamed_230
Caption: frequency of copy number gains and losses recapitulated findings from previous studies (Supplementary Fig. **1a–d**)  Supplementary Tables (PDF)

Genes (19): GTF2B NCOA6 USP33 GALM TXN ZBTB10 TEFM HAPSTR1 KHDRBS2 PITPNB PRPF40B UCP3 UMOD FBF1 TRMT5 CKAP4 ETFRF1 YPEL2 TUBB
Column: 41388_2019_868_MOESM2_ESM.xlsx-Supplementary_Table_1-Unnamed_231
Caption: frequency of copy number gains and losses recapitulated findings from previous studies (Supplementary Fig. **1a–d**)  Supplementary Tables (PDF)

Genes (18): GCN1 UQCRC2 UNK A2ML1 PLCB1 LYNX1 TYRP1 ZC3H7A GGNBP2 TMT1A POGZ PKD2L2 GUCA2A C6orf163 PISD TMEM178A UNC79 SCGB1A1
Column: 41388_2019_868_MOESM2_ESM.xlsx-Supplementary_Table_1-Unnamed_232
Caption: frequency of copy number gains and losses recapitulated findings from previous studies (Supplementary Fig. **1a–d**)  Supplementary Tables (PDF)

Genes (17): C6orf136 ZNF19 CLCC1 ATAD5 CEP95 OSBP2 PYCARD GUCA2B SLC9A8 LETMD1 UGCG METAP2 BEGAIN UQCRQ CIMIP5 UPK2 BTBD17
Column: 41388_2019_868_MOESM2_ESM.xlsx-Supplementary_Table_1-Unnamed_233
Caption: frequency of copy number gains and losses recapitulated findings from previous studies (Supplementary Fig. **1a–d**)  Supplementary Tables (PDF)

Genes (18): HCRTR1 DSCC1 VAV2 EEF1AKMT3 C12orf60 SLC66A3 SLC35D1 AFF4 MRM1 ZNF23 SDS AK9 MAFF ADNP BRD7 UVRAG TRIM47 PPP4R4
Column: 41388_2019_868_MOESM2_ESM.xlsx-Supplementary_Table_1-Unnamed_234
Caption: frequency of copy number gains and losses recapitulated findings from previous studies (Supplementary Fig. **1a–d**)  Supplementary Tables (PDF)

Genes (18): ZNF75A H2AC1 STRADA ZNF410 FBXL14 UBN1 IL17B PLEKHH3 RPRD2 DERL1 VEGFB HDAC1 POFUT1 NT5DC1 GLIPR1 VCP IL17RA ZNF385A
Column: 41388_2019_868_MOESM2_ESM.xlsx-Supplementary_Table_1-Unnamed_235
Caption: frequency of copy number gains and losses recapitulated findings from previous studies (Supplementary Fig. **1a–d**)  Supplementary Tables (PDF)

Genes (18): CLEC12A BEST1 KDM1B SLC52A2 FGFR1OP2 PRR29 CALHM4 ZNF174 ZMYND8 RAB35 NGB SLC27A6 CORO2A HDGF TCF23 BRD1 ADGRL2 MYL11
Column: 41388_2019_868_MOESM2_ESM.xlsx-Supplementary_Table_1-Unnamed_236
Caption: frequency of copy number gains and losses recapitulated findings from previous studies (Supplementary Fig. **1a–d**)  Supplementary Tables (PDF)

Genes (16): WNT11 BTBD8 RBM25 SPO11 SNX24 CPSF6 ZUP1 GAREM2 CFH PLEKHF2 ARHGAP8 RBM24 EEF2K ZNF200 MYO19 XPA
Column: 41388_2019_868_MOESM2_ESM.xlsx-Supplementary_Table_1-Unnamed_237
Caption: frequency of copy number gains and losses recapitulated findings from previous studies (Supplementary Fig. **1a–d**)  Supplementary Tables (PDF)

Genes (20): VIPAS39 PRND SNRNP35 CUEDC1 FAM162B OTOP2 USP24 ZFAND1 LMNTD1 RNF182 APOL2 ZNF205 PCDHB1 CFHR1 ZFP37 GLS2 SF1 COASY CDIP1 PLB1
Column: 41388_2019_868_MOESM2_ESM.xlsx-Supplementary_Table_1-Unnamed_238
Caption: frequency of copy number gains and losses recapitulated findings from previous studies (Supplementary Fig. **1a–d**)  Supplementary Tables (PDF)

Genes (17): PHACTR1 KERA TTYH2 ZNF79 ITGB3BP SMOC1 ZFHX4 DMGDH RND1 ZFPL1 CLEC4C SRCIN1 ZNF213 CFHR2 TBC1D32 FLRT3 SOX8
Column: 41388_2019_868_MOESM2_ESM.xlsx-Supplementary_Table_1-Unnamed_239
Caption: frequency of copy number gains and losses recapitulated findings from previous studies (Supplementary Fig. **1a–d**)  Supplementary Tables (PDF)

Genes (18): KRR1 SLC35A3 MOAP1 SLCO1B3 SMIM13 MR1 ZNF189 CYGB GSDMD LAMP5 AARSD1 ZNF384 HS3ST5 LRATD1 TMED7 ZBTB16 IL21R ZP2
Column: 41388_2019_868_MOESM2_ESM.xlsx-Supplementary_Table_1-Unnamed_240
Caption: frequency of copy number gains and losses recapitulated findings from previous studies (Supplementary Fig. **1a–d**)  Supplementary Tables (PDF)

Genes (18): LRRC8B NIPAL2 RMDN2 ORMDL2 AMDHD2 KRTAP1-3 HMGN2 RNF157 USP7 PRPF6 SYCP2L POTEH PRDM4 GOLGA6L6 ISOC1 ZNF202 GPRC6A ZFAND5
Column: 41388_2019_868_MOESM2_ESM.xlsx-Supplementary_Table_1-Unnamed_241
Caption: frequency of copy number gains and losses recapitulated findings from previous studies (Supplementary Fig. **1a–d**)  Supplementary Tables (PDF)

Genes (17): HMGCL RACGAP1 RFX6 PAM16 LPAR3 KRTAP1-1 CIT SPEF1 C1QTNF1 NR4A3 BAALC GDF7 BCL2L13 IRF2BPL SAR1B NPRL3 FOSL1
Column: 41388_2019_868_MOESM2_ESM.xlsx-Supplementary_Table_1-Unnamed_242
Caption: frequency of copy number gains and losses recapitulated findings from previous studies (Supplementary Fig. **1a–d**)  Supplementary Tables (PDF)

Genes (19): SLC35F1 SENP1 BRD3 PWP1 TFIP11 SAMHD1 PIANP PPP1R27 DDAH1 ADGRF3 GAN PXDC1 KRTAP9-9 TXNDC11 DCTN4 HMGCS2 ZNF696 PALS1 CUL5
Column: 41388_2019_868_MOESM2_ESM.xlsx-Supplementary_Table_1-Unnamed_243
Caption: frequency of copy number gains and losses recapitulated findings from previous studies (Supplementary Fig. **1a–d**)  Supplementary Tables (PDF)

Genes (18): HPCA FTSJ3 INF2 MZB1 GRHL2 METTL9 OXER1 NUP214 SLC7A5 DCP1B CA14 DNAAF9 KRTAP4-6 VGLL2 C22orf31 PICALM FICD PDZRN4
Column: 41388_2019_868_MOESM2_ESM.xlsx-Supplementary_Table_1-Unnamed_244
Caption: frequency of copy number gains and losses recapitulated findings from previous studies (Supplementary Fig. **1a–d**)  Supplementary Tables (PDF)

Genes (19): TBC1D22A CPSF4L TAS2R13 TOGARAM2 SSBP3 PCNX4 AAR2 ZSCAN23 LHX3 AFG1L HSD3B1 NUDT4 SNN ARHGAP39 KRTAP2-1 PAIP2 NAGPA FZD4 METTL23
Column: 41388_2019_868_MOESM2_ESM.xlsx-Supplementary_Table_1-Unnamed_245
Caption: frequency of copy number gains and losses recapitulated findings from previous studies (Supplementary Fig. **1a–d**)  Supplementary Tables (PDF)

Genes (20): CDKL3 TAS2R14 GSTT4 GPR135 PPFIA1 BFAR BAZ2A SMIM5 GFI1B TMEM244 HSF5 L3MBTL1 AXIN1 ODAD4 NKAPL HSD3B2 UBXN2A TAS2R43 ZNF34 NBPF14
Column: 41388_2019_868_MOESM2_ESM.xlsx-Supplementary_Table_1-Unnamed_246
Caption: frequency of copy number gains and losses recapitulated findings from previous studies (Supplementary Fig. **1a–d**)  Supplementary Tables (PDF)

Genes (17): SLC25A32 PLA2G10 SLC38A10 PIP5K1B KCNG3 HSPA6 KRTAP4-12 SLC43A1 PCDH12 BCL11B TAS2R31 DHH RWDD3 AHSP MMS22L WIF1 SS18L1
Column: 41388_2019_868_MOESM2_ESM.xlsx-Supplementary_Table_1-Unnamed_247
Caption: frequency of copy number gains and losses recapitulated findings from previous studies (Supplementary Fig. **1a–d**)  Supplementary Tables (PDF)

Genes (18): FZD10 OTUB2 CANT1 TAS2R46 GCNT4 DOC2A PPP1R16B FAM217A CYS1 TNFRSF12A DCSTAMP RECK BARX2 RAB34 HEBP1 PARS2 CBY1 CALHM5
Column: 41388_2019_868_MOESM2_ESM.xlsx-Supplementary_Table_1-Unnamed_248
Caption: frequency of copy number gains and losses recapitulated findings from previous studies (Supplementary Fig. **1a–d**)  Supplementary Tables (PDF)

Genes (18): MCM9 HIRIP3 SLCO5A1 CFAP61 USH1G IGSF3 ZZZ3 ZNF771 KRTCAP3 KRTAP1-5 TAS2R30 ELP1 FAM13B RNF144B IRAK3 SUN2 GOLT1B ZFYVE21
Column: 41388_2019_868_MOESM2_ESM.xlsx-Supplementary_Table_1-Unnamed_249
Caption: frequency of copy number gains and losses recapitulated findings from previous studies (Supplementary Fig. **1a–d**)  Supplementary Tables (PDF)

Genes (17): JRKL CD300LB LCMT1 CDC14B SHARPIN NME1-NME2 CDK10 KRTAP3-1 ACOT11 SCML4 TAS2R19 ABHD12 HSPG2 SPDYA H2BC1 FAM53C NXPH4
Column: 41388_2019_868_MOESM2_ESM.xlsx-Supplementary_Table_1-Unnamed_250
Caption: frequency of copy number gains and losses recapitulated findings from previous studies (Supplementary Fig. **1a–d**)  Supplementary Tables (PDF)

Genes (18): WDR25 KIF19 HTR1D CEP57L1 EPPK1 REEP2 XPOT TRPC4AP GDE1 GPX6 CTSF TAS2R20 ATP6V1C2 TMEFF1 KRTAP3-2 YARS2 SOCS1 SERBP1
Column: 41388_2019_868_MOESM2_ESM.xlsx-Supplementary_Table_1-Unnamed_251
Caption: frequency of copy number gains and losses recapitulated findings from previous studies (Supplementary Fig. **1a–d**)  Supplementary Tables (PDF)

Genes (19): SCRT1 PPIL6 DERA SYNE3 ZNF337 TAS2R50 GPRC5B CHCT1 RNASEH1 ZNF311 ACKR5 EIF3C PTPN22 HTR6 KRTAP9-2 SSNA1 PRR16 FBXO7 EED
Column: 41388_2019_868_MOESM2_ESM.xlsx-Supplementary_Table_1-Unnamed_252
Caption: frequency of copy number gains and losses recapitulated findings from previous studies (Supplementary Fig. **1a–d**)  Supplementary Tables (PDF)

Genes (16): TBC1D16 COMMD10 KRTAP9-3 ZC2HC1C MTG2 IRAK4 POLR3K RHBDD3 CRISPLD1 PHGDH TRADD ID3 LCLAT1 EDF1 PHLDA1 FADD
Column: 41388_2019_868_MOESM2_ESM.xlsx-Supplementary_Table_1-Unnamed_253
Caption: frequency of copy number gains and losses recapitulated findings from previous studies (Supplementary Fig. **1a–d**)  Supplementary Tables (PDF)

Genes (17): RIOX1 CTNNAL1 CD163L1 MBTPS1 R3HDM2 BANF1 GPATCH11 MSRB1 GMEB2 POLK DDX47 TRAPPC9 AFMID AK5 TTLL1 KRTAP9-8 IFI16
Column: 41388_2019_868_MOESM2_ESM.xlsx-Supplementary_Table_1-Unnamed_254
Caption: frequency of copy number gains and losses recapitulated findings from previous studies (Supplementary Fig. **1a–d**)  Supplementary Tables (PDF)

Genes (15): TATDN1 KRTAP17-1 ALKAL2 MPDZ CLMN LARS1 ERGIC2 SYT17 RGS11 MGAT5B CAGE1 MLXIP ZPR1 CCN1 DCBLD1
Column: 41388_2019_868_MOESM2_ESM.xlsx-Supplementary_Table_1-Unnamed_255
Caption: frequency of copy number gains and losses recapitulated findings from previous studies (Supplementary Fig. **1a–d**)  Supplementary Tables (PDF)

Genes (13): MTMR2 SAMM50 CES2 FKBP11 B4GALNT3 FBP2 GNG13 CXXC5 NSRP1 RPH3A IL6R TEPSIN CATSPERB
Column: 41388_2019_868_MOESM2_ESM.xlsx-Supplementary_Table_1-Unnamed_256
Caption: frequency of copy number gains and losses recapitulated findings from previous studies (Supplementary Fig. **1a–d**)  Supplementary Tables (PDF)

Genes (16): NAE1 PPP1R1B STPG4 P2RX2 KCTD5 IL12RB2 ZC3H14 NCALD TAAR6 RPS6KA4 RAPGEF6 KRT76 QTGAL ATXN10 CLEC9A DPM2
Column: 41388_2019_868_MOESM2_ESM.xlsx-Supplementary_Table_1-Unnamed_257
Caption: frequency of copy number gains and losses recapitulated findings from previous studies (Supplementary Fig. **1a–d**)  Supplementary Tables (PDF)

Genes (17): RBFOX3 RAB21 MYLK4 DPPA5 RIN3 FBXL19 CACNA1H FOXD3 CSAD MAF1 AIP ERAP1 TAFA5 FUBP3 ILF2 TBC1D3F DNAJC5G
Column: 41388_2019_868_MOESM2_ESM.xlsx-Supplementary_Table_1-Unnamed_258
Caption: frequency of copy number gains and losses recapitulated findings from previous studies (Supplementary Fig. **1a–d**)  Supplementary Tables (PDF)

Genes (17): SYT7 CHIA UTP23 BIN2 KDM3B ERLN INPP5B RRN3 RNF135 CLIC3 CD300LF RSPH4A BAIAP3 FBXO21 IAH1 DGLUCY TXN2
Column: 41388_2019_868_MOESM2_ESM.xlsx-Supplementary_Table_1-Unnamed_259
Caption: frequency of copy number gains and losses recapitulated findings from previous studies (Supplementary Fig. **1a–d**)  Supplementary Tables (PDF)

Genes (18): LIMA1 RNF115 RBFOX1 PRPF4 MON2 PHAX NOL3 ZNF391 PARP10 INSRR SART1 TMEM184B SDCBP2 EYS CD300LD CLEC4D BBOF1 MIEN1
Column: 41388_2019_868_MOESM2_ESM.xlsx-Supplementary_Table_1-Unnamed_260
Caption: frequency of copy number gains and losses recapitulated findings from previous studies (Supplementary Fig. **1a–d**)  Supplementary Tables (PDF)

Genes (16): TAF1C ANGPTL3 KLF4 KLHL27 SNX5 PPHLN1 C6orf58 USP2 SETD1B NDE1 C8orf76 MRPL45 RBM27 TMEM121 ZFP57 SULT4A1
Column: 41388_2019_868_MOESM2_ESM.xlsx-Supplementary_Table_1-Unnamed_261
Caption: frequency of copy number gains and losses recapitulated findings from previous studies (Supplementary Fig. **1a–d**)  Supplementary Tables (PDF)

Genes (16): GGA1 STON1-GTF2A1L ZSCAN32 IVL TIGD5 RHBDL1 TMOD4 FIBP SGPP1 VPS25 TUBB2B IL23A EFCAB3 GTF3C5 TP53TG5 BLTP3B
Column: 41388_2019_868_MOESM2_ESM.xlsx-Supplementary_Table_1-Unnamed_262
Caption: frequency of copy number gains and losses recapitulated findings from previous studies (Supplementary Fig. **1a–d**)  Supplementary Tables (PDF)

Genes (17): C6orf52 NUDCD1 AMN MOCS3 GPSM2 HDAC7 CIMIP2C JAK1 GTF3C4 PCSK7 GJB7 RIBC2 RAB11FIP4 HCFC1R1 SMCO2 ANKLE2 SLC7A6
Column: 41388_2019_868_MOESM2_ESM.xlsx-Supplementary_Table_1-Unnamed_263
Caption: frequency of copy number gains and losses recapitulated findings from previous studies (Supplementary Fig. **1a–d**)  Supplementary Tables (PDF)

Genes (15): PRR30 CER1 NEMP1 CLDN6 SLIRP WBP11 JUN HTR3B ALG6 SACK1A GHDC ACSM4 SLCO4A1 ACSM5 NOTUM
Column: 41388_2019_868_MOESM2_ESM.xlsx-Supplementary_Table_1-Unnamed_264
Caption: frequency of copy number gains and losses recapitulated findings from previous studies (Supplementary Fig. **1a–d**)  Supplementary Tables (PDF)

Genes (17): CERS2 CLDN9 KCNA2 KHDC1 ZCCHC10 KRTAP4-4 LHX2 TMC8 PPP1R16A DNAL1 HEATR3 NHLRC1 ZW10 TM7SF3 CUX2 TAS2R42 REM1
Column: 41388_2019_868_MOESM2_ESM.xlsx-Supplementary_Table_1-Unnamed_265
Caption: frequency of copy number gains and losses recapitulated findings from previous studies (Supplementary Fig. **1a–d**)  Supplementary Tables (PDF)

Genes (17): LRRCC1 MTA2 CORO6 MARCHF10 TMEM230 GIN1 ARHGAP17 CENPW PLAA DPPA3 GPR84 WASHC4 PKMYT1 RPS6KL1 KCNA3 SLC25A24 ZKSCAN4
Column: 41388_2019_868_MOESM2_ESM.xlsx-Supplementary_Table_1-Unnamed_266
Caption: frequency of copy number gains and losses recapitulated findings from previous studies (Supplementary Fig. **1a–d**)  Supplementary Tables (PDF)

Genes (16): TNS4 SLCO1C1 GRHPR PIGQ DNTTIP2 TBC1D30 SYT16 CPPED1 ARFGAP3 UBE2L6 WDR55 TSPYL5 MTCL3 CEP112 NANOGNB KCNA10
Column: 41388_2019_868_MOESM2_ESM.xlsx-Supplementary_Table_1-Unnamed_267
Caption: frequency of copy number gains and losses recapitulated findings from previous studies (Supplementary Fig. **1a–d**)  Supplementary Tables (PDF)

Genes (13): IFI27L2 KCNC4 DNAH3 MSGN1 ESYT1 DNAJA3 NXT1 FBXL20 TMED5 ANKHD1 ENTREP1 PSKH2 SLC38A2
Column: 41388_2019_868_MOESM2_ESM.xlsx-Supplementary_Table_1-Unnamed_268
Caption: frequency of copy number gains and losses recapitulated findings from previous studies (Supplementary Fig. **1a–d**)  Supplementary Tables (PDF)

Genes (17): VSX1 CDKL4 SETD3 TJP2 AGGF1 CEP85L TRMT2A LRRC45 KCND3 CLEC2A USP10 MED30 PRR13 THUMPD1 KRTAP9-4 BOLA1 MED13L
Column: 41388_2019_868_MOESM2_ESM.xlsx-Supplementary_Table_1-Unnamed_269
Caption: frequency of copy number gains and losses recapitulated findings from previous studies (Supplementary Fig. **1a–d**)  Supplementary Tables (PDF)

Genes (18): KCNJ9 ATP6V0D1 TNNI3K COA8 LUC7L WDR41 SLC39A11 STMN3 GEN1 CLEC12B PLEKHA5 THEMIS PSMG4 ZNF251 ZDHHC17 KRTAP4-1 MED27 INPP5J
Column: 41388_2019_868_MOESM2_ESM.xlsx-Supplementary_Table_1-Unnamed_270
Caption: frequency of copy number gains and losses recapitulated findings from previous studies (Supplementary Fig. **1a–d**)  Supplementary Tables (PDF)

Genes (15): MANSC1 TMCO6 SLC35H1 PTGES SMC1B SIRT4 HHIPL1 SH3GLB1 SYNGR3 KRTAP4-5 KCNJ10 POLR3E KIFC2 RRM2 LIN28B
Column: 41388_2019_868_MOESM2_ESM.xlsx-Supplementary_Table_1-Unnamed_271
Caption: frequency of copy number gains and losses recapitulated findings from previous studies (Supplementary Fig. **1a–d**)  Supplementary Tables (PDF)

Genes (16): TRIM36 ATP6V1G1 GON7 TRIM65 VPS35 KRTAP4-3 GRIP1 PRELID3B KCNN3 PFN4 APH1A REP15 CYTH4 IL32 KANSL2 TMEM67
Column: 41388_2019_868_MOESM2_ESM.xlsx-Supplementary_Table_1-Unnamed_272
Caption: frequency of copy number gains and losses recapitulated findings from previous studies (Supplementary Fig. **1a–d**)  Supplementary Tables (PDF)

Genes (14): RSPH14 ABCB9 MTDH BCL7C SLC38A4 PLEKHO1 RBM22 APOBR UNC13D LAD1 GABBR2 KRTAP4-2 IFT52 STON2
Column: 41388_2019_868_MOESM2_ESM.xlsx-Supplementary_Table_1-Unnamed_273
Caption: frequency of copy number gains and losses recapitulated findings from previous studies (Supplementary Fig. **1a–d**)  Supplementary Tables (PDF)

Genes (14): KRTAP3-3 CSDC2 CIPC HAO2 CHMP4C MYADML2 OOEP GDA RESF1 RIOK2 NAA20 ALG1 LAMC1 ISCU
Column: 41388_2019_868_MOESM2_ESM.xlsx-Supplementary_Table_1-Unnamed_274
Caption: frequency of copy number gains and losses recapitulated findings from previous studies (Supplementary Fig. **1a–d**)  Supplementary Tables (PDF)

Genes (15): NPB ADGRG1 RRP7A RIMBP2 GNA14 PKHD1L1 ACP6 UBFD1 DNAI7 PHF20 BDP1 PAPLN CALHM6 KRTAP2-4 LAMC2
Column: 41388_2019_868_MOESM2_ESM.xlsx-Supplementary_Table_1-Unnamed_275
Caption: frequency of copy number gains and losses recapitulated findings from previous studies (Supplementary Fig. **1a–d**)  Supplementary Tables (PDF)

Genes (17): RALGPS1 STMN1 MMP20 VPS35L FAM181A ATP6V0A2 PCDHGC5 ERVFRD-1 NAPRT MCAT IQSEC3 SCAND1 MFSD2B MRPL37 CCDC91 SSH2 TAOK2
Column: 41388_2019_868_MOESM2_ESM.xlsx-Supplementary_Table_1-Unnamed_276
Caption: frequency of copy number gains and losses recapitulated findings from previous studies (Supplementary Fig. **1a–d**)  Supplementary Tables (PDF)

Genes (17): HOOK1 PCARE BTBD6 ETNK1 LEMD3 ADAMTSL2 ZNF705A APOBEC3C PCDHGC4 UBE4A TBC1D31 LCK NHERF2 BPIFA1 FADS6 LDAF1 TP53I13
Column: 41388_2019_868_MOESM2_ESM.xlsx-Supplementary_Table_1-Unnamed_277
Caption: frequency of copy number gains and losses recapitulated findings from previous studies (Supplementary Fig. **1a–d**)  Supplementary Tables (PDF)

Genes (16): LEPR LYRM1 CRNKL1 RGP1 EFCAB11 GPRC5D IFT20 CORO1C OR2B3 SNX7 LITAF SLC22A6 PCDHGB7 HID1 RFPL4B DESI1
Column: 41388_2019_868_MOESM2_ESM.xlsx-Supplementary_Table_1-Unnamed_278
Caption: frequency of copy number gains and losses recapitulated findings from previous studies (Supplementary Fig. **1a–d**)  Supplementary Tables (PDF)

Genes (16): TP53INP1 BCAR1 CHURC1 TSEN54 TRIM14 GPHRB LMNA OR2J3 SGSM3 SLC22A8 PCDHGB6 MGAT4C FAM229B KIF21A NMRAL1 ANGPT4
Column: 41388_2019_868_MOESM2_ESM.xlsx-Supplementary_Table_1-Unnamed_279
Caption: frequency of copy number gains and losses recapitulated findings from previous studies (Supplementary Fig. **1a–d**)  Supplementary Tables (PDF)

Genes (16): SMCO3 SLC48A1 TBC1D24 OR14J1 NELFCD UBALD2 PCDHGB5 NRXN2 SLC33A2 VPS9D1 LMX1A MIDEAS ZNF830 TRIM33 MELK EEF1AKMT3
Column: 41388_2019_868_MOESM2_ESM.xlsx-Supplementary_Table_1-Unnamed_280
Caption: frequency of copy number gains and losses recapitulated findings from previous studies (Supplementary Fig. **1a–d**)  Supplementary Tables (PDF)

Genes (16): TMEM235 RUSC2 FBXW8 SLFN11 LPXN OR10C1 DPH5 TSPYL6 MAL2 PCDHGB3 TMEM121B MARF1 FAR2 USP31 LIN52 RTF2
Column: 41388_2019_868_MOESM2_ESM.xlsx-Supplementary_Table_1-Unnamed_281
Caption: frequency of copy number gains and losses recapitulated findings from previous studies (Supplementary Fig. **1a–d**)  Supplementary Tables (PDF)

Genes (16): CCDC57 PPP1R26 N4BP1 OSER1 CSMD3 PTRHD1 HDHD5 FADS2 LY9 HSPB8 MRTFB LMBR1L NEK9 PCDHGB2 RASL10B IFT25
Column: 41388_2019_868_MOESM2_ESM.xlsx-Supplementary_Table_1-Unnamed_282
Caption: frequency of copy number gains and losses recapitulated findings from previous studies (Supplementary Fig. **1a–d**)  Supplementary Tables (PDF)

Genes (15): CASKIN1 PCDHGB1 RHPN1 SPECC1 SEC16A TACSTD2 CTAGE9 EXOC3L4 SULT6B1 ESF1 MED17 HEXD NUP93 GPR88 INTS13
Column: 41388_2019_868_MOESM2_ESM.xlsx-Supplementary_Table_1-Unnamed_283
Caption: frequency of copy number gains and losses recapitulated findings from previous studies (Supplementary Fig. **1a–d**)  Supplementary Tables (PDF)

Genes (16): EI24 PPP1R3G WDR20 GLS2 C17orf58 FBXO32 ZBTB5 PGAP3 ATF7IP MAGOH YIPF1 PCDHGA11 HERPUD1 PIGT CECR2 CRAMP1
Column: 41388_2019_868_MOESM2_ESM.xlsx-Supplementary_Table_1-Unnamed_284
Caption: frequency of copy number gains and losses recapitulated findings from previous studies (Supplementary Fig. **1a–d**)  Supplementary Tables (PDF)

Genes (14): TNFSF15 TRMT6 RAB40C PITPNM1 PIGS MATN1 MAPK1IP1L SLC26A7 H2AJ MILR1 MRPS21 HCAR1 SEC14L5 PCDHGA10
Column: 41388_2019_868_MOESM2_ESM.xlsx-Supplementary_Table_1-Unnamed_285
Caption: frequency of copy number gains and losses recapitulated findings from previous studies (Supplementary Fig. **1a–d**)  Supplementary Tables (PDF)

Genes (16): ERGIC3 PRM3 PRB2 ZNF646 RIN1 TRMT13 UTP20 IFT43 SEPTIN4 CARD10 MCL1 PCDHGA9 HSPB9 PTBP3 LMO3 CTHRC1
Column: 41388_2019_868_MOESM2_ESM.xlsx-Supplementary_Table_1-Unnamed_286
Caption: frequency of copy number gains and losses recapitulated findings from previous studies (Supplementary Fig. **1a–d**)  Supplementary Tables (PDF)

Genes (16): WDR89 SLC26A11 CMAS LRTM2 RAB11FIP3 PGAP6 ADAMTSL4 SMCP CDK5RAP1 GNE ORMDL3 PCDHGA7 KCNMB4 PARVB TESMIN OSR2
Column: 41388_2019_868_MOESM2_ESM.xlsx-Supplementary_Table_1-Unnamed_287
Caption: frequency of copy number gains and losses recapitulated findings from previous studies (Supplementary Fig. **1a–d**)  Supplementary Tables (PDF)

Genes (16): PCDHGA6 MRPL42 C8orf34 FEZ1 CCP110 COXFA4L2 RTEL1 L1TD1 SH2D3C CHTF18 MEF2D SLC46A1 METTL24 NCAPH2 L3HYPDH ENDOV
Column: 41388_2019_868_MOESM2_ESM.xlsx-Supplementary_Table_1-Unnamed_288
Caption: frequency of copy number gains and losses recapitulated findings from previous studies (Supplementary Fig. **1a–d**)  Supplementary Tables (PDF)

Genes (18): UQCR10 MGST3 LRRC37B RSBN1 TRAPPC3L GDPD1 BMAL2 SETD1A EML6 TMEM170B TOP1MT AHNAK2 PCDHGA5 SOX18 CHP2 CEP57 RCL1 IFT81
Column: 41388_2019_868_MOESM2_ESM.xlsx-Supplementary_Table_1-Unnamed_289
Caption: frequency of copy number gains and losses recapitulated findings from previous studies (Supplementary Fig. **1a–d**)  Supplementary Tables (PDF)

Genes (16): PCDHGA4 SMAGP ARHGAP32 MNDA TRMT61A NT5C3B PRSS22 CCDC59 NDUFAF8 CAPN14 HAO1 KHDC1L TOPORS ZNF572 IFT140 ZNHIT6
Column: 41388_2019_868_MOESM2_ESM.xlsx-Supplementary_Table_1-Unnamed_290
Caption: frequency of copy number gains and losses recapitulated findings from previous studies (Supplementary Fig. **1a–d**)  Supplementary Tables (PDF)

Genes (15): PCDHGA3 CIBAR1 LEPROT ABHD15 TDRD9 ORMDL2 NOD2 SPCS2 KIAA0513 RIN2 KLHL42 RABEPK YPEL1 CHAC2 MOV10
Column: 41388_2019_868_MOESM2_ESM.xlsx-Supplementary_Table_1-Unnamed_291
Caption: frequency of copy number gains and losses recapitulated findings from previous studies (Supplementary Fig. **1a–d**)  Supplementary Tables (PDF)

Genes (15): ANKRD9 SMOX SIGMAR1 DIP2B NDUFAF6 XYLT1 PIEZO1 TBK1 MPL GIPC2 ZDHHC8 TLCD1 PCDHGA2 FAM110C ARHGEF17
Column: 41388_2019_868_MOESM2_ESM.xlsx-Supplementary_Table_1-Unnamed_292
Caption: frequency of copy number gains and losses recapitulated findings from previous studies (Supplementary Fig. **1a–d**)  Supplementary Tables (PDF)

Genes (15): MLST8 PCDHGA1 GDAP2 ABRA VPREB3 DHX38 METRNL FAM234B LAMC3 FAM216A MPZ RFFL CRLS1 AK7 GAB2
Column: 41388_2019_868_MOESM2_ESM.xlsx-Supplementary_Table_1-Unnamed_293
Caption: frequency of copy number gains and losses recapitulated findings from previous studies (Supplementary Fig. **1a–d**)  Supplementary Tables (PDF)

Genes (15): IFI27L1 ZPBP2 TENT5C FAM228A YTHDF1 MSH4 TENT4B RAB37 IST1 C2CD2L LYPD2 PLA2G3 CALCOCO1 TUBB4B HCFC2
Column: 41388_2019_868_MOESM2_ESM.xlsx-Supplementary_Table_1-Unnamed_294
Caption: frequency of copy number gains and losses recapitulated findings from previous studies (Supplementary Fig. **1a–d**)  Supplementary Tables (PDF)

Genes (15): CLBA1 LIME1 RNF40 NCKAP5L MTF1 RHBDF1 PALMD METTL2A TMEM71 FCHSD2 UBAC1 PCDHB15 TRHDE CNTD1 DRICH1
Column: 41388_2019_868_MOESM2_ESM.xlsx-Supplementary_Table_1-Unnamed_295
Caption: frequency of copy number gains and losses recapitulated findings from previous studies (Supplementary Fig. **1a–d**)  Supplementary Tables (PDF)

Genes (16): UCKL1 TELO2 PLD4 DCAF4L2 PCDHB14 EIF3L FNBP1L FBRS NEUROD4 TMEM132E MTX1 FGF19 C12orf71 SYCP3 ENPP7 OLFM1
Column: 41388_2019_868_MOESM2_ESM.xlsx-Supplementary_Table_1-Unnamed_296
Caption: frequency of copy number gains and losses recapitulated findings from previous studies (Supplementary Fig. **1a–d**)  Supplementary Tables (PDF)

Genes (16): MUC1 SLC15A5 RTCB ADISSP ATP2C2 CHST11 PCDHB13 ADSS1 ZER1 MMP25 SINHCAF RALYL SPACA3 CCS OXLD1 ST7L
Column: 41388_2019_868_MOESM2_ESM.xlsx-Supplementary_Table_1-Unnamed_297
Caption: frequency of copy number gains and losses recapitulated findings from previous studies (Supplementary Fig. **1a–d**)  Supplementary Tables (PDF)

Genes (15): GALNT9 CREB3 CCDC137 C1orf56 TMEM65 MYG1 RCE1 NAA30 MUTYH HS3ST4 PCDHB12 RSKR CIAO3 GID8 GTSE1
Column: 41388_2019_868_MOESM2_ESM.xlsx-Supplementary_Table_1-Unnamed_298
Caption: frequency of copy number gains and losses recapitulated findings from previous studies (Supplementary Fig. **1a–d**)  Supplementary Tables (PDF)

Paper: PMC6756070 (part 4 of 7)
